Paper: PMC5041966
Source: Rummagene, which extracts columns of genes from supplementary tables. Genes are given as human symbols even where the study used another organism, and not in the table's order.

Column: oncotarget-07-26087.nxml--Gene
Caption: Table **2**  Methylation status of individual genes and associations with disease-free survival using Logistic regression modelPositive (N = 67)p16NoRASSF1AE-cadherinH-cadherinMGMTDAPKDCCCOL1A2TAC1SSTGALR1
Genes (8): COL1A2, DAPK1, DCC, GALR1, MGMT, RASSF1, SST, TAC1
